Paper: PMC11053066
Source: Rummagene, which extracts columns of genes from supplementary tables. Genes are given as human symbols even where the study used another organism, and not in the table's order.

Column: 41598_2024_60118_MOESM2_ESM.xlsx-Rainbow_trout-Human_orthologs_Entrez_gene_ID
Genes (232): A2ML1, ACTN4, ADAMTS13, AFM, AGRN, AGT, AHCY, AHSG, ALCAM, ALDOA, AMBP, AMY1C, ANG, APCS, APOA1, APOA5, APOB, APOE, APOH, APOM, ATP6AP2, BHMT2, C1GALT1C1, C1QA, C1QB, C1QC, C1RL, C1S, C3, C4A, C5, C6, C6orf58, CALU, CAMK2D, CAP1, CAT, CD81, CDH3, CELA1, CES1, CETP, CFD, CFL1, CFP, CLU, CNDP1, COL12A1, COL1A2, COL3A1, COL6A1, COL6A3, COMTD1, CP, CPAMD8, CPB2, CRELD2, CRTAC1, CSTL1, CTNNAL1, CTRL, CTSB, CTSC, CTSH, CTSS, DAG1, DCN, DNAJB11, ECM1, EEF2, EFEMP1, EFEMP2, EGFR, ENO1, ENO3, ERP44, F10, F13A1, F2, F5, F7, F9, FABP1, FBLN1, FBN1, FCRL5, FETUB, FGA, FGB, FGG, FLNA, FN1, FOLR1, FST, FSTL1, GALNT6, GALNT7, GALNT8, GAPDH, GDI2, GNB1, GOT1, GPC4, GPX3, GPX4, GSTP1, HABP2, HAPLN1, HEPH, HEXA, HGF, HPR, HPX, HSP90AB1, HSP90B1, HSPA5, HSPA8, HSPG2, HYAL2, HYOU1, IGFALS, IGFBP7, IL1RAP, INHA, INTS5, ITGB1, ITGB4, ITIH2, ITIH3, ITIH4, ITLN2, KNG1, LAMC1, LCAT, LCP1, LDHB, LDLR, LECT2, LGALS3BP, LRG1, LRP1, LUM, LXN, LYZL4, MDH1, MDK, MFGE8, MMP2, MMP9, MRC1, MSN, MST1, MYDGF, MYH9, NANS, NAPSA, NRCAM, NT5E, NUCB2, P4HB, PDCD6IP, PDGFRB, PDIA3, PEPD, PGD, PGK2, PGLYRP2, PLG, PLS3, PLTP, PLXDC2, POC1B-GALNT4, POSTN, PPT1, PRG4, PRKCSH, PROC, PROS1, PROZ, PSAPL1, PTPRF, QPCT, RBP4, RDX, SCG3, SDCBP2, SDF4, SELENBP1, SELENOP, SEMA3A, SERPINA10, SERPINA3, SERPINC1, SERPIND1, SERPINE1, SERPINF1, SERPINF2, SERPING1, SFN, SIL1, ST3GAL1, ST6GALNAC1, TALDO1, TCN2, TF, TFPI2, THBS1, THBS4, TIMP2, TLN2, TNR, TPI1, TPM3, TPMT, TTR, TUBA4B, TUBB1, UBA52, UGGT1, VASN, VAT1, VCAN, VCL, VLDLR, VTN, VWF, WDR1, WFDC2, WFIKKN2, YWHAE, YWHAZ, ZP3

Column: 41598_2024_60118_MOESM3_ESM.xlsx-Feuil1-Macromolecule_localization
Genes (15): AGT, APOA1, APOA4, APOA5, APOB, APOE, APOM, CES1, CETP, CLU, LCAT, LDLR, LRP1, P4HB, PLTP

Column: 41598_2024_60118_MOESM3_ESM.xlsx-Feuil1-Immune_system_process
Genes (75): ADAMTS13, AHSG, ALDOA, APOE, ATP6AP2, C1QA, C3, CAP1, CAT, CD81, CFD, CFP, CLU, COL1A1, COL1A2, COL3A1, CST3, CTSB, CTSC, CTSH, CTSS, EEF2, EGFR, ERP44, F2, FCGR2A, FCGR2B, FCGR3B, FCRL1, FCRL3, FGA, FGB, FGG, FLNA, FN1, FOLR3, GAS6, GDI2, GNB1, GSTP1, HP, HSP90AB1, HSPA8, HYAL2, INHA, ITGB1, LCP1, LDLR, LRG1, LRP1, LTF, LYZ, MDK, MMP9, MSN, MYH9, PDGFRB, PGLYRP2, PSAP, QPCT, SERPINA1, SERPINA3, SPACA3, ST3GAL1, THBS1, TIMP2, TLN1, TTR, VAT1, VCL, VNN1, VWF, WDR1, YWHAZ, ZP3

Column: 41598_2024_60118_MOESM3_ESM.xlsx-Feuil1-Regulation_of_molecular_function
Genes (103): A2M, A2ML1, AGRN, AGT, AHSG, AMBP, ANG, APCS, APOA1, APOA4, APOA5, APOE, APOH, C3, C4A, C4B, C5, CAMK2D, CAT, CLU, COL6A3, CPAMD8, CPB2, CST1, CST11, CST2, CST3, CST4, CST5, CST6, CST8, CSTL1, CTSC, CTSH, DNAJB11, ECM1, EGFR, ENO1, F10, F2, F7, FABP1, FBLN1, FCRL3, FETUB, FLNA, FN1, GAPDH, GAS6, GDI2, GSTP1, HGF, HP, HSP90AB1, HSP90B1, HYAL2, ITGB1, ITIH1, ITIH2, ITIH3, ITIH4, KNG1, LDLR, LRP1, LTF, LXN, MMP9, MYH9, PDGFRB, PPT1, PROS1, PSAP, PTPRF, PZP, RARRES1, RDX, SERPINA1, SERPINA10, SERPINA11, SERPINA12, SERPINA3, SERPINA4, SERPINA5, SERPINA6, SERPINA7, SERPINA9, SERPINB7, SERPINC1, SERPIND1, SERPINE1, SERPINF1, SERPINF2, SERPING1, SFN, TFPI2, THBS1, TIMP2, VTN, WFDC2, WFDC3, WFIKKN2, YWHAB, YWHAE

Column: 41598_2024_60118_MOESM3_ESM.xlsx-Feuil1-Immune_system_process_1
Genes (29): ALCAM, APCS, C1QA, C1QB, C1QC, C1R, C1RL, C1S, C3, C4A, C4B, C5, C6, CD81, CFI, CLU, CRP, CTSC, CTSH, CTSS, FCGR2B, FCRL4, FGA, FGB, HPX, SERPING1, YWHAB, YWHAZ, ZP3

Column: 41598_2024_60118_MOESM3_ESM.xlsx-Feuil1-Response_to_stress
Genes (13): APOH, CPB2, F2, F7, FLNA, ITGB1, LRP1, MDK, PLG, SERPINE1, SERPINF2, THBS1, VTN

Column: 41598_2024_60118_MOESM3_ESM.xlsx-Feuil1-Anatomical_structure_morphogenesis
Genes (55): AGT, ANG, APOB, APOE, APOH, ATP6AP2, C3, C5, CAT, CD81, CELA1, COL12A1, COL1A1, COL1A2, COL3A1, COL6A1, CTSH, DAG1, DCN, ECM1, EFEMP2, EGFR, FBN1, FLNA, FN1, FOLR1, HGF, HSPG2, ITGB1, ITGB4, LDLR, LRG1, LRP1, MDK, MFGE8, MMP2, MMP9, MST1, MYDGF, MYH9, NRCAM, PDGFRB, PGK1, RBP4, SERPINB7, SERPINE1, SERPINF1, SERPINF2, TGFBI, THBS1, THBS4, VTN, WDR1, YWHAZ, ZP3

Column: 41598_2024_60118_MOESM3_ESM.xlsx-Feuil1-Locomotion
Genes (68): ACTN4, AGT, ALCAM, ANG, APOA1, APOB, APOE, APOH, C5, CAP1, CD81, CFL1, COL1A1, COL1A2, COL3A1, CTSH, DAG1, DCN, DSTN, ECM1, EGFR, F10, F2, F7, FBLN1, FLNA, FN1, FOLR1, FSTL1, GAPDHS, GAS6, GPC4, GSTP1, HGF, HSPA5, HYAL2, ITGB1, ITGB4, LAMC1, LCP1, LECT2, LRP1, MDK, MMP9, MSN, MST1, MYH9, NRCAM, PDGFRB, PLTP, POSTN, PROS1, PTPRF, RDX, SEMA3A, SERPIND1, SERPINE1, SERPINF1, TF, THBS1, THBS4, TNR, VCAN, VCL, VLDLR, VTN, WDR1, ZP3

Column: 41598_2024_60118_MOESM3_ESM.xlsx-Feuil1-Response_to_stress_1
Genes (61): A2M, ADAMTS13, APCS, APOA1, APOE, APOH, CDH3, COL1A1, COL1A2, COL3A1, CPB2, DAG1, DCN, EGFR, F10, F13A1, F2, F5, F7, F9, FBLN1, FGA, FGB, FGG, FLNA, FN1, FOLR1, GAS6, GNB1, HABP2, HYAL2, ITGB1, ITGB4, KNG1, LRP1, MDK, MYH9, PDGFRB, PLG, POSTN, PROC, PROS1, PROZ, PTPRF, SERPINA1, SERPINA10, SERPINA5, SERPINC1, SERPIND1, SERPINE1, SERPINF2, SERPING1, SFN, TFPI2, THBS1, TLN1, TNR, VCL, VTN, VWF, YWHAZ

Column: 41598_2024_60118_MOESM3_ESM.xlsx-Feuil1-Cellular_localization
Genes (86): A2M, ACTN4, AGT, AHSG, ALB, ALDOA, ANG, APOA1, APOE, APOH, ATP6AP2, C3, CAP1, CAT, CES1, CFD, CFP, CLU, CPB2, CST3, CTSB, CTSC, CTSH, CTSS, ECM1, EEF2, EGFR, ERP44, F13A1, F5, FCGR2A, FCGR2B, FCGR3B, FGA, FGB, FGG, FLNA, FN1, FOLR3, GAS6, GDI2, GSTP1, HGF, HP, HSP90AB1, HSPA8, INHA, ITIH3, ITIH4, KNG1, LGALS3BP, LRG1, LRP1, LTF, LYZ, MMP9, MYH9, PDCD6IP, PLG, PPT1, PROS1, PSAP, QPCT, RBP4, SCG3, SDF4, SELENOP, SERPINA1, SERPINA3, SERPINA4, SERPINC1, SERPINE1, SERPINF2, SERPING1, TF, THBS1, TIMP2, TLN1, TTR, VAT1, VCL, VNN1, VWF, WDR1, YWHAE, ZP3

Column: 41598_2024_60118_MOESM3_ESM.xlsx-Feuil1-Catabolic_process
Genes (35): AGRN, ALDOA, C1GALT1C1, C1GALT1C1L, DCN, ENO1, ENO3, GALNT4, GALNT6, GALNT7, GALNT8, GAPDH, GAPDHS, GOT1, GPC4, HEXA, HSPG2, LUM, MDH1, NANS, NT5E, PDGFRB, PGD, PGK1, PGK2, POC1B-GALNT4, PPT1, RBP4, SERPINA12, ST3GAL1, ST6GALNAC1, TALDO1, TPI1, UGGT1, VCAN

Column: 41598_2024_60118_MOESM3_ESM.xlsx-Feuil1-Regulation_of_plasma_lipoprotein_particle_levels
Genes (15): AGT, ALB, APOA1, APOA4, APOA5, APOB, APOE, APOM, CES3, CETP, LCAT, LDLR, P4HB, PLTP, VLDLR

Column: 41598_2024_60118_MOESM3_ESM.xlsx-Feuil1-Immune_system_process_2
Genes (44): A2M, APCS, APOA1, C1QA, C1QB, C1QC, C1R, C1RL, C1S, C3, C4A, C4B, C5, C6, CD81, CFD, CFI, CFP, CLU, CPB2, CRP, CTSC, F2, F7, FCGR1A, FCGR2A, FCGR2B, FCGR3A, FCRL3, GAS6, HPX, HSP90AB1, MDK, PGLYRP2, PROS1, RBP4, SERPINE1, SERPING1, SPACA3, THBS1, THBS4, VNN1, VTN, ZP3

Column: 41598_2024_60118_MOESM3_ESM.xlsx-Feuil1-Response_to_stress_2
Genes (27): A2M, APCS, APOE, APOH, CPB2, F10, F2, F7, FGA, FGB, FGG, FLNA, ITGB1, KNG1, LRP1, MDK, PLG, PROC, PROS1, PTPRF, SERPINC1, SERPINE1, SERPINF2, SERPING1, THBS1, TNR, VTN

Column: 41598_2024_60118_MOESM3_ESM.xlsx-Feuil1-Response_to_stress_3
Genes (56): ACTN4, AGT, ALB, APOE, APOH, C1QA, CAMK2D, CAT, CFL1, CLU, CTSB, CTSC, CTSH, EGFR, ENO1, FABP1, FCGR2B, FGA, FGB, FGG, FLNA, FSTL1, GAS6, GPX4, GSTP1, HGF, HP, HPR, HSP90AB1, HSP90B1, HSPA5, HYAL2, HYOU1, ITGB1, KNG1, LRP1, LTF, MDK, MMP9, MST1, MYDGF, P4HB, PDCD6IP, PDGFRB, PDIA3, PPT1, PROC, SERPINE1, SERPINF1, SFN, ST3GAL1, THBS1, UBA52, VNN1, YWHAE, YWHAZ

Column: 41598_2024_60118_MOESM3_ESM.xlsx-Feuil1-Catabolic_process_1
Genes (9): ALDOA, ENO1, ENO3, GAPDH, GAPDHS, MDH1, NT5E, PGK1, TPI1
